Gene lists read by software from the paper's tables and supplementary files (Rummagene). Names were converted to human gene symbols, whatever the organism studied; row order is not kept.

Genes (346): ABCA1, ABCB1, ABCB4, ABCC6, ABCG8, ADH1A, ADORA1, ADORA2A, AFP, AGER, AGT, AICDA, ALOX12, AMACR, AMH, ANGPT1, APOBEC2, APOC3, APOD, APOE, AQP4, AR, ARFRP1, ART1, ASPH, ASS1, ATP1A2, B2M, BACE1, BAX, BCL2, BCL2A1, BCL2L1, BCL2L11, BCL3, BDKRB1, BDNF, BIRC2, BLNK, BMI1, BMP2, BMP4, BNIP3, BRCA2, BTK, C2CD4A, C3, C4A, C4BPA, CALCB, CASP4, CCL1, CCL11, CCL15, CCL17, CCL19, CCL2, CCL20, CCL22, CCL23, CCL28, CCL3, CCL4, CCL5, CCL7, CCND1, CCND2, CCR5, CCR7, CD209, CD274, CD38, CD3G, CD40, CD40LG, CD44, CD48, CD74, CD80, CD83, CD86, CDK6, CDX1, CEBPD, CFB, CFLAR, CHI3L1, CIDEA, COL1A2, CR2, CREB3, CRP, CSF1, CSF2, CSF3, CTSB, CX3CL1, CXCL1, CXCL10, CXCL5, CXCL8, CXCL9, CXCR2, CXCR5, CYP19A1, CYP27B1, CYP7B1, DEFB4A, DIO2, DMP1, DNASE1L2, E2F3, EBI3, EDN1, EGFR, ELF3, ENG, EPHA1, EPO, ERBB2, ERVW-1, F3, F8, FABP6, FAS, FASLG, FCER2, FCGRT, FGF8, FN1, FSTL3, FTH1, G6PC1, GADD45B, GATA3, GBP1, GCLC, GCLM, GNAI2, GNRH2, GRM2, GSTP1, GZMB, HAMP, HAS1, HBE1, HBZ, HIF1A, HLA-B, HLA-G, HMGN1, HMOX1, HOXA9, HSD11B2, HSP90AA1, ICAM1, IER3, IFNB1, IFNG, IGFBP2, IL10, IL11, IL12A, IL12B, IL13, IL15RA, IL17A, IL1A, IL1B, IL1RN, IL2, IL23A, IL27, IL2RA, IL32, IL6, IL9, INHBA, IRF1, IRF2, IRF4, IRF7, JUNB, KCNK5, KCNN2, KDM6B, KISS1, KITLG, KLK3, KRT15, KRT3, KRT5, KRT6B, LAMB2, LBP, LCN2, LEF1, LGALS3, LIPG, LTA, LTB, LTF, LYZ, MADCAM1, MBP, MDK, MMP1, MMP3, MMP8, MMP9, MTHFR, MUC2, MYB, MYC, MYLK, MYOZ1, NCAM1, NFKB1, NFKB2, NFKBIA, NFKBIE, NFKBIZ, NGF, NLRP2, NOD2, NOS1, NOS2, NOX1, NPY1R, NQO1, NR4A2, NRG1, NUAK2, OLR1, OPN1SW, OPRD1, OPRM1, ORM1, OXTR, PAFAH2, PDGFB, PDYN, PENK, PGLYRP1, PGR, PIGF, PIK3CA, PIM1, PLA2G4A, PLAU, PLCD1, PLK3, POMC, PPARGC1B, PRF1, PRKACA, PRKCD, PRL, PSMA2, PSMB9, PSME1, PSME2, PTAFR, PTEN, PTGDS, PTGS2, PTHLH, PTPN1, PTX3, PYCARD, RACK1, RAG1, RAG2, RBBP4, REL, RELB, S100A4, S100A6, SAA1, SAA2, SAT1, SCNN1A, SDC4, SELE, SELENOS, SELP, SENP2, SERPINA1, SERPINA2, SERPINA3, SERPINB1, SERPINE2, SH3BGRL, SKP2, SLC11A2, SLC16A1, SLC2A5, SLC3A2, SLC6A6, SNAI1, SOD1, SOD2, SOX9, SPI1, SPP1, ST6GAL1, ST8SIA1, STAT5A, TACR1, TAP1, TAPBP, TERT, TFEC, TFF3, TGM1, TGM2, TICAM1, TLR2, TLR9, TNC, TNF, TNFAIP3, TNFRSF21, TNFRSF4, TNFRSF9, TNFSF10, TNFSF13B, TNFSF15, TNIP1, TNIP3, TP53, TPMT, TRAF1, TRAF2, TRB, TREM1, TRPC1, TWIST1, UPK1B, UPP1, VCAM1, VEGFC, VIM, WT1, XIAP, YY1
Column: NIHMS640091-supplement-6.xlsx-Sheet1-Unnamed_4
Caption: Supplementary Tables 4-**5**

Paper: PMC4320687
